Source: Rummagene, which extracts columns of genes from supplementary tables. Genes are given as human symbols even where the study used another organism, and not in the table's order.

Genes (1678): TGFB1, MAMDC2, SPON2, STX7, CA14, CC2D1A, TRIM21, WIF1, AP3B1, F11R, NUMB, GALNT5, FKBP1B, RIDA, SAT2, TNFSF13B, ENO3, CPPED1, NID1, DPEP2, CFI, GRAP2, HRC, ITGA11, FKBP7, PGF, TDP1, CRH, NFKBIE, CCL4, ADGRG1, SERPINE1, NBL1, B4GALT1, LECT2, FNTA, GPHA2, MMP13, MCAM, BCL2, SERPINI1, CRISP2, PEAR1, GRPEL1, PPIE, DPEP1, ROBO2, WASHC3, PADI4, CHGA, C1orf56, APOA4, HSPA1A, TNFRSF10B, UBE2L6, SPRR3, TRIM40, APOF, SPRED2, SULT2A1, FGF5, FASLG, PINLYP, CCL23, SMOC2, DBH, ENTPD6, NHLRC3, NOTCH3, CKAP4, PRSS22, FGFBP2, HLA-DRA, SERPINC1, FGFR2, FXYD5, IFNG, MEGF9, PRG2, CD300A, DNPH1, TF, CRYBB1, UMOD, CXCL10, TXNDC5, NFASC, TMEM132A, NRCAM, F13B, ZBP1, SNCA, MITD1, TIMP3, HCLS1, PTPRB, PFKFB2, DDR1, KLK3, VAMP5, NPC2, PTX3, MFAP4, TIGIT, CLEC1A, NOTCH1, NOMO1, SPINK1, CACYBP, PGD, BAMBI, ALPP, CXCL9, CCL2, CD36, BST1, LGALS9, HPCAL1, TNFRSF13B, FETUB, MET, GPR158, APOM, ENO1, KIT, EHBP1, GAL, ENDOU, MMP3, CXCL14, THBS4, TLR1, DEFB4B, CTSB, IL10, PTGDS, SLITRK1, VGF, IL7, CD38, IL16, HPGDS, F3, ACP6, OXT, IL1R2, HYAL1, TNFSF10, SLAMF6, TNFSF8, IL18R1, SCGB1A1, MDK, DPY30, FOLR1, PRKAR2A, COL5A1, MOG, ARHGAP25, TMPRSS11D, FGFR4, THY1, PDGFC, VSTM2L, LIPF, EXTL1, CTRB1, FADD, SLA2, TPK1, CD34, VIT, WFIKKN2, ODAM, MICA, CTSE, GPA33, FDX1, CDC27, NPHS1, TPPP3, HEXIM1, DDHD2, RGMB, CCL13, CNTN5, EGF, PROS1, IGSF3, PPP1R14D, GIP, NUB1, CFH, PSG1, XRCC4, NOS1, CD46, SNX18, GRP, CSF1R, LAYN, ITGB2, TRDMT1, ARB2A, BMP10, TXNDC15, PMM2, NT5C3A, LAMB1, PDGFRB, SEMA3F, PTPRM, SCGB3A2, SCPEP1, NMI, S100A13, NEXN, FABP1, NOS2, GFRA3, SIGLEC6, TRAF2, FAS, GSTT2B, CD2AP, FRZB, SIGLEC1, GART, PAPPA, TNFRSF9, CX3CL1, CASP3, NELL1, PACS2, UROD, ICAM3, SUMF2, SDHB, LRG1, PDE5A, IGFBP1, SERPIND1, CNTN4, SFRP1, KAZALD1, AKAP12, EPHA1, VCPKMT, RIGI, PARP1, ACTA2, CD86, MMP8, FOLR3, ITIH4, GBP4, FCRL3, AIF1, FBLN2, CRADD, ZP3, HSBP1, TXNRD1, NIT1, APP, BPIFB2, IL34, OXCT1, HLA-E, ITPA, SELP, DYNLT1, CDON, ADAM15, FUCA1, BTN1A1, ATP6V1G2, ITGBL1, TYRO3, SERPING1, TNC, SUOX, CR1, SIGLEC9, CPVL, RRM2, ACADM, CLEC7A, CES2, GFRA2, CEP85, REG3A, PECR, KDR, SDC1, MPI, HGFAC, CCN2, GFRAL, TNFRSF10A, IFI30, CDSN, CAPG, GNPDA2, CDHR2, MBL2, KEL, EBAG9, PYDC1, CFHR2, GGT5, PCBD1, LUZP2, TXN, SORT1, HAVCR1, MAPK9, ADGRE2, RET, IL10RA, CACNB3, EPHB6, CD200R1, IL6R, CDH6, CD22, SCP2, PCSK9, PER3, IDO1, COMP, SULT1A1, FSTL1, ITGAV, RASSF2, CPM, PILRA, PTPRK, SPON1, TNN, GUSB, SCARF2, CRYM, FURIN, SWAP70, INHBB, ANPEP, ASGR2, REG4, DTD1, CNPY4, SESTD1, CRTAC1, TGFBR3, CASP8, SORCS2, TMPRSS15, IDUA, CXCL13, FABP6, MGLL, GIPC2, NT5E, SLMAP, IL18, CD300C, VWA1, DCTD, TOP2B, EFCAB14, CXCL1, SLAMF8, ADAM22, HAGH, CD276, LBP, APOBR, NRP1, ANXA10, TNFRSF21, AMIGO2, ROR1, KITLG, CTSO, CD27, C2, AMOTL2, PLTP, NFATC1, MTIF3, DPT, GASK1A, ARHGEF5, CDH2, F12, MDH1, HSPB1, GBP2, GIMAP7, GYPA, USP28, TBC1D17, PRRT3, NPTX1, TNFRSF13C, NCR3LG1, COL18A1, BTC, DRC8, ATRN, DNAJC6, IGSF8, ACE, ITGA6, VCAN, GRN, MINK1, DKKL1, DPP10, CCL15, MMP10, TDRKH, TNFRSF19, STXBP1, BCAM, TEK, RAB2B, MEPE, SEMA6C, FKBP5, LYPD3, PTH1R, B4GAT1, PODXL, EPHA2, AMBN, ACADSB, PCDHB15, ADAM8, WASF1, OPTC, ANGPTL1, SLC4A1, ERC2, ACRV1, CTSL, SHBG, TRIM58, PLXNB2, C19orf12, PBLD, IGF2R, PPP1R14A, SLC16A1, NUDT2, ITGB6, CASP9, PARD3, TANK, WFDC12, PLA2G2A, PRSS53, ADIPOQ, CHIT1, DKK1, ITIH1, BTN2A1, PNLIPRP1, CXCL11, DPP6, RRM2B, CDH17, SEMA4D, EGLN1, COL24A1, MAP4K5, SOST, TMEM106A, C1QTNF1, GSR, LRIG1, PAEP, AMY1C, CETN3, PVALB, MCEE, GORASP2, S100A14, CPA2, PI3, KYNU, CD300LG, DBN1, SCN4B, IL6ST, CDA, PCDH1, ERBB2, VSIR, MFGE8, CCDC50, TG, ABO, DKK4, RARRES1, LTBR, IL17F, C7, IL22, C2orf69, IL7R, IGHMBP2, GZMB, WARS1, TP53I3, TBC1D23, CA13, QPCT, PTS, TST, NXPH3, CD164L2, SEPTIN9, JAM2, VEGFA, DHRS4L2, MVK, PRELP, SMPD1, CPA1, CLEC10A, HMOX2, ICOSLG, TMSB10, SORBS1, TPMT, IPCEF1, FGA, MIA, BOC, CASP7, ARSA, LEPR, MESD, HDGF, ULBP2, CEP170, SERPINF1, OSTN, ESM1, LPO, SUSD5, NCAM2, GP2, ADH1B, APOA2, NEO1, FCN2, SNX9, ECHS1, PTPRZ1, ADA2, FCAR, VSIG10, CRACR2A, CD28, DTX3, ZBTB16, NOTCH2, GNPDA1, MMP7, RALY, MAN1A2, TCL1A, S100A11, CD1C, BOLA1, ENPP7, TFF3, SAMD9L, CXADR, ADAMTS13, CFHR5, MEGF11, APBB1IP, AREG, SOD3, BAG3, GGH, EPGN, LRPAP1, BACH1, FGF23, CCDC134, GRHPR, KRT18, ADGRE1, ERI1, CD70, CGREF1, MZB1, TSPAN15, GUCA2A, CCL17, CEACAM21, CCL21, MAX, BST2, CREG1, GLT8D2, PLAT, IGFBPL1, CPXM2, TAB2, MTHFSD, PLG, SPRY2, EDDM3B, GLO1, IGDCC4, CSF1, CD274, GGT1, GATD3, KLB, MPO, TFRC, RBM17, ADH4, DNMBP, CANT1, SIGLEC8, ADAM9, BGLAP, HSDL2, CD164, IGFBP7, SEPTIN8, SCARB2, CCL19, PAFAH2, LPCAT2, GRK5, LIFR, SRP14, UXS1, SIGLEC10, SERPINB6, IL1RAP, FLRT2, HEBP1, LONP1, CXCL12, ARFIP1, KLK7, ESYT2, MICALL2, ENPEP, ACAN, ADAMTS8, LGALS3, C1QL2, GSTM4, ASRGL1, CXCL5, F11, FABP9, HS3ST3B1, JAM3, ALDH1A1, EPS8L2, DCBLD2, GMPR, OBP2B, RTN4IP1, C9, KLK12, CDH3, OGA, CRYZL1, MELTF, ABHD14B, CCL28, CCDC80, MSLN, AGR2, LRRC25, CD209, PLXDC2, BLMH, SHISA5, SPINT2, STX8, RAB44, CTHRC1, CEACAM19, REEP4, PRDX5, FCRLB, ITIH3, AHSG, CYTL1, RBKS, GCNT1, OLR1, ICAM5, SCRN1, METAP1D, MASP1, TNFSF12, CLPS, EGFR, GALNT7, NME3, VAMP8, ENPP2, PSMD9, PARK7, PDCD1LG2, CFHR4, TIMP4, NFKB1, C1QA, BCL2L15, ALDH5A1, SMPDL3A, COL4A1, VAV3, RABGAP1L, FN1, AP1G2, VWF, CCN4, GHR, CLIC5, PALM2AKAP2, DAPP1, PPME1, GOT1, INHBC, PSAPL1, CCL18, RETN, SUGP1, HBEGF, PODXL2, BRSK2, CHL1, CD72, QSOX1, DPP7, SLITRK6, IGF1R, F2R, HSPB6, IGSF9, CEACAM16, CARHSP1, AXIN1, PON3, EIF2AK3, TNFRSF1A, PEBP1, KLRF1, KLK1, ARG1, STK4, SLURP1, CHRDL2, PTN, ANGPTL7, CNTN2, HIP1R, IGFBP3, ECM1, CST6, TTF2, PEPD, STX16, FGFBP1, EGFLAM, VAT1, BANK1, KIRREL2, SIL1, LCAT, CRELD2, CRHBP, ARHGEF10, PSCA, KRT5, USP8, WASF3, MECR, DSG2, ELOA, IL17RA, PBXIP1, FCN1, SH3GLB2, SIGLEC7, NTRK2, ANXA5, C6orf58, IL1R1, SCGB3A1, PMS1, CLEC3B, PVR, SPINK8, CPQ, PTPRR, DDT, AFP, SOD2, CXCL16, ZBTB17, CST5, BMPER, CD5, SPAG1, AIF1L, ADAMTSL2, HSPG2, KLKB1, PTPRF, CTSC, TSPAN1, LY75, CRIM1, TGFBI, TNFRSF10C, PDIA5, NTF3, GLB1, C4BPB, TAFA5, MMUT, PNMA1, INSL5, APOE, FCAMR, HNMT, LGALS7, CEMIP2, INSL4, LGALS3BP, ANGPT2, ADM, CEP20, SCAMP3, ACRBP, EPHA4, CLGN, SPP1, DSG4, TNFRSF11B, GCHFR, CALCOCO1, PLA2G1B, SUMF1, PCDH7, SCARA5, CLU, PLXDC1, SFTPD, PXN, SNCG, CCL25, COL2A1, CD109, DLL1, ATOX1, RELT, BACC1, COL9A1, MDGA1, MEP1B, LY9, TEF, PSAP, RNF149, THOP1, RABEP1, SELE, EDF1, ENTR1, PHYKPL, AKT3, TNFRSF8, SH3BP1, PRKG1, SPTLC1, PSRC1, DDAH1, CDNF, OTOA, PENK, AMFR, CD300E, ROBO1, PRND, LYZL2, SHMT1, FAM13A, PLA2G4A, CCL11, STAT2, GK, IDI2, CALCB, BCAT1, LEFTY2, VEGFC, GPR37, HADH, ENPP5, IL10RB, MME, IL1RN, GSN, ITGAM, CXCL17, CA2, FCRL6, CEACAM20, CELSR2, SCLY, IL19, FAM3C, PPP2R5A, SSC5D, ART3, PF4, CSPG4, IL5RA, CR2, SPARCL1, SFTPA2, CA3, RPE, RBPMS2, ASAH2, ASAH1, CD7, DLK1, SEZ6, VASN, GPNMB, MRI1, VTCN1, ADD1, NID2, TGOLN2, ECHDC3, ITGA2, HRG, CA1, GALNT2, FUOM, EDIL3, KLK10, GPR15LG, IGSF21, PPCDC, KLRD1, ERP44, STC1, TACC3, TNFSF11, IRAK4, SERPINF2, PON2, WNT9A, COMT, FOXO1, BMP6, PPM1F, KRT19, LRP11, REG1B, PKLR, POSTN, OSM, PDGFRA, UROS, CEACAM5, MATN3, CSF2RB, TXNDC9, MMP1, CLSTN2, TNFRSF1B, CRYGD, ANXA2, GM2A, CST7, CSF3R, HEG1, LYPD8, GIPC3, GGACT, LY6D, ORM1, ACYP1, APOH, SLAMF1, DAPK2, DTNB, FGFBP3, AMY2B, ERBB3, NPTXR, SERPINB1, AOC3, ANXA4, SEZ6L2, ACVRL1, CENPF, MGMT, TFF2, ITPR1, FSHB, PROC, SELENOP, DKK3, POMC, ISLR2, CILP, NFU1, LGALS4, OSMR, LTBP3, ANG, PCDH12, FBP1, OMD, IL4R, RANBP1, SCG2, CD207, BTD, RLN2, NUDT16, TRIM25, MAP2K1, IL33R, LTA, COL15A1, PRSS8, PIK3AP1, CEP112, DEFA1B, CA4, LMNB1, CEACAM6, KLK11, DUSP29, TGFB2, MILR1, SDK2, TNFRSF14, SKAP1, DOLK, SLAMF7, AFM, EPHX2, SERPINB8, CTSD, ACAA1, CD40, GAS2, LRRFIP1, ARSB, CA5A, SAA4, ALDH3A1, TREH, PNLIPRP2, NSFL1C, PCOLCE, CD5L, CGA, CCL5, FLT4, FTCD, LGALS1, PAMR1, SIRPB1, DSG3, GOLGA3, CLEC5A, CHI3L1, PRDX1, TYRP1, SSC4D, GP1BA, LGALS8, DCXR, RALB, SHH, CLUL1, DCN, CCL27, RBP2, ERBB4, HS6ST1, CSTB, LRTM2, SEL1L, F7, EPO, CD160, CD48, KHK, TNFSF13, IL31RA, CTRL, INPP1, TCTN3, PDCD6, VEGFB, PCDH9, PON1, TEAD1, C8B, HMOX1, AGXT, IL17RB, DMP1, ERN1, PCSK7, ENTPD5, TFPI2, THSD1, SCG3, SERPINI2, SMOC1, ISM1, CTBS, GC, VSIG10L, GSTA1, TIMD4, CPOX, TMEM25, S100P, PRDX6, BCAN, INPP5D, BDNF, SPINK4, PLB1, ECI2, TLR3, CPB2, ST6GAL1, ANGPTL2, MATN2, GDF15, PKD2, DSCAM, TALDO1, DBNL, LATS1, ANGPTL4, GZMA, IL2RA, CCL7, EPHB4, ATP5IF1, PROK1, SNED1, PDCD5, IFIT3, AFAP1, CSF3, SDC4, VTI1A, CRISP3, LRRC38, SUSD4, PRR4, IL12B, TSPAN8, FABP4, PSTPIP2, MAP2, ZFYVE19, GSTP1, C5, KYAT1, RTBDN, PKN3, CXCL8, LPL, PM20D1, SERPINB9, C1QTNF6, VSIG2, OMG, CES3, LPA, DDC, MSRA, SUSD1, CASP1, TIMP2, COMMD1, CHCHD10, FCGR2B, PIBF1, APOL1, LXN, ADA, PIGR, CBS, CD55, PTPRC, AAMDC, HSD17B14, SGSH, GBP1, PIK3IP1, CCN1, PI16, HAVCR2, YAP1, GNLY, CD14, FABP3, LRRN1, XCL1, EDAR, CASP10, ECE1, HBZ, GMPR2, NPPC, HLA-A, CALB1, LGMN, SEZ6L, LY96, TNF, WWP2, KIR2DL3, EFHD1, CST3, NRP2, TACSTD2, PDIA3, ICAM1, YES1, CIAPIN1, WFDC1, TFF1, HMCN2, SPINK2, PGA4, AGER, HBQ1, PRDX3, ADAM12, RARRES2, BTN3A2, MAPKAPK2, NCAM1, CPB1, CLEC1B, CAT, CD177, HS1BP3, SH2B3, CNTN3, MRC1, CTSF, TNFAIP2, MYOC, BPIFB1, AMPD3, KLK14, MOCS2, SETMAR, PLAU, FUT5, GPIHBP1, LAMA4, SNX15, NECTIN4, DEFB104A, PYY, LCN15, SMPD3, PMVK, COLEC12, ADAMTS15, PAG1, GSTA3, PCBP2, LILRA2, ENPP6, FNDC1, CSF2, FXN, DRAXIN, ITGB7, SCGN, MERTK, RWDD1, TBCA, TREML2, APPL2, AMN, ST13, MAN2B2, PLA2G15, CNTN1, ANXA3, MANSC4, IMMT, PXDNL, NPPB, PADI2, TMED8, TNFAIP8, RNF43, ANGPTL3, MTHFD2, A1BG, HSPA2, CALCA, AARSD1, NFE2, CD248, IQGAP2, CEACAM8, NINJ1, GMFG, LHPP, TNXB, CRNN, CNDP1, CD8A, TOR1AIP1, ARL2BP, CES1, CD300LF, CD83, PGLYRP2, CHLSN, STAB2, CD33, CCL8, KLK8, TIPE2, RTN4R, VASH1, P4HB, LMOD1, RAPGEF2, CD200, SIGLEC5, CD4, CIT, REG1A, F10, SBSN, CST1, DNER, PROCR, THBD, SUSD2, HDDC2, TPSD1, MLN, FAM171B, CCS, VWC2L, PAM, TFPI, TLR4, IFNGR1, ANXA11, ACP1, KIAA0319, CPXM1, VNN1, REN, CD6, ENG, VMO1, FST, NMT1, NUCB2, PGLYRP1, GALNT10, BNIP3L, SCRG1, ACP5, MUC13, FLT3, NELL2, IL15RA, KIFBP, PTK7, IL12RB1, BCR, ADAM23, PCDH17, PRSS27, FBN2, APOC1, APEX1, PTPRS, KLK4, CEP43, TNFRSF17, PRG3, CHAD, TRIM5, FES, TMPRSS5, PDZD2, CDH23, IL36G, CDHR5, EFEMP1, C1QTNF9, ADAMTS16, EPPK1, VWC2, CHCHD6, TNFRSF11A, SIRPA, ITGAL, LAMP3, SPOCK1, CHMP1A, AKR7L, HGF, CRTAM, IL22RA1, MEP1A, NCS1, SDCCAG8, LZTFL1, NPTX2, CD302, ST3GAL1, LYVE1, FAM3B, KLRK1, TIMM10, PHACTR2, MMP12, CD101, PTPRN2, TGM2, CHAC2, CA9, THBS2, ITGB5, RSPO3, SLIT2, PRAP1, CDH15, DXO, ZPR1, CA12, LTB, VNN2, CA6, TYMP, EHD3, CPE, GPC5, COCH, RSPO1, COL6A3, SELPLG, GLRX, SELL, ACY1, ATRAID, PDIA4, ATXN10, MTR, TPP1, TREM2, NHERF2, GIMAP8, RECK, RBP7, LDLRAP1, SERPINE2, CTSH, DNM1, AOC1, F2, NTRK3, ESAM, SIAE, SPINK5, LRRC37A2, FAM20A, MTUS1, RGMA, EIF2AK2, MAD1L1, SFRP4, MSMB, ACOX1, CLEC12A, TSPYL1, ADAMTS4, GFAP, CEACAM1, GLRX5, PAXX, EVI5, CDKN1A, QDPR, GFRA1, ANGPT1, AMBP, PRTG, IL36R, CLMP, CALCOCO2, NPY, WFIKKN1, GCLM, ICAM2, FGF2, DSC2, PZP, SLC39A14, CD59, FGL1, CCN5, ATXN3, S100A12, CELA3A, CHGB, GALNT3, PILRB, PRTFDC1, GHRL, PLA2G7, EZR, SPINT1, FAM3D, MSR1, OGN, GGCT, FCRL5, OLFM4, NECTIN2, LAG3, LACTB2, CKMT1A, NPL, IMPA1, CDHR1, DBI, CCL24, PTGR1, GRIK2, TTR, HMBS, TJAP1, AGT, B3GNT7, IFNLR1, GDNF, CDCP1, GZMH, TARBP2, IL36A, CERT1, CD58, IL20RB, EDN1, TCN2, ALCAM, NIT2, FCER1A, FCGR3B, CD80, APCS, ACHE, MMP9, SLC27A4, CDH5, TNFRSF6B, LCP1, FCRL1, CLEC14A, CRIPTO, ADAMTSL4, SOD1, ERMAP, VSNL1, CPA4, TNR, MPHOSPH8, DPP4, PLCB2, SAXO6, SMAD3, DCC, IFNGR2, CELA2A, ADGRD1, GPC1, CTSS, ADGRB3, CNP, CD244, MYO9B, CLEC4M, CRELD1, PRKAB1, STX4, FABP2, FOLH1, ACY3, SEMA7A, IL17D, TIE1, ASPN, PGLYRP4, HYOU1, CD79B, LTBP2, REG3G, RAB6A, RBP1, CCN3, C1QTNF5, NCAN, TCN1, GP5, FHIT, NT5C, FCGR2A, YOD1, CD226, LTA4H, COL28A1, BPIFA2, AMY2A, MST1, FCRL2, CTSV, WFDC2, CYB5R2, MCFD2, UNC5D, SPINK6, CCL22, SFTPA1, THTPA, SPINT3, RABEPK, MARCO, KLK13, FUT8, CBLN4, CTRC, BCHE, KLK15, CXCL6, MEGF10, STC2, MIF, DOK2
Column: BRB3-15-e70625-s001.xlsx-Supplementary_Table5h-Gene

Genes (62): GYPA, PRPSAP2, ANGPTL3, ACVRL1, WWOX, DLK2, CYRIB, FGFBP3, KAZALD1, WFDC12, GPR37, CPLX2, GSTO1, CREG1, GALNT10, STX4, ANXA2, TMEM106A, TXNL4B, KIAA1549L, HHIP, ITIH1, CRISP2, ITGAM, VAT1, DCBLD2, COL6A2, ULK3, MAN1A2, CST5, CRAT, INHBC, RNF43, CD46, CTSB, PYDC1, SLITRK5, MERTK, UBE2L6, TGFBI, SERPING1, PSMB1, SNX15, PPP1R14A, PIANP, AGER, LTA, SH3BP1, CD226, AIF1, GM2A, CHGA, LSAMP, SLC4A1, SELL, OGA, ARSB, TNFRSF9, SPINT1, CTSF, ERAP1, LTA4H
Column: BRB3-15-e70625-s001.xlsx-Supplementary_Table6-Protein

Genes (207): PRSS36, KAT8, COL14A1, FAM124A, GNAZ, PLCL2, PYDC1, ST6GALNAC4, ARFGEF2, ZDHHC14, PABPC1L, CD9, IP6K2, C9orf40, CPNE8, EGLN2, VKORC1, PCDHGB6, ZMIZ2, TMEM186, HDAC5, NEK4, PRSS53, MLEC, PSMG1, FADS1, ORAI3, DPM2, GNAI2, REEP3, RND2, FIRRM, ANKRD12, VAMP2, ARL4D, MYCBPAP, CHST8, METTL18, CSTPP1, CAB39L, KIF16B, HSD3B7, IARS1, ATP8B2, TUBA1C, MAP4, CTC1, INPP4A, ANKLE2, PPP2R2B, BHMT2, TRIM72, FADS3, CBX1, CDK5RAP3, TMEM258, PRDX5, CSE1L, ITGAX, DUSP3, ESYT3, PRKAG1, COPZ2, STN1, SPCS1, PM20D1, KATNAL1, SP140, DNAAF9, IDNK, ULK3, CCDC200, RBM23, UBQLN1, ZBTB32, SCAMP2, ADORA2B, SPATA20, DCAF7, KCNIP2, POC1A, NPM3, ALG10B, LRRC46, WASF3, BHMT, FBXO42, DHRS4, UPK1A, PER1, GGT7, ZSWIM7, WDSUB1, CHAD, STAC, CSTF3, PBX4, FMOD, KCTD18, RELL2, MTHFR, EEIG1, RASSF1, NMRK1, ARL10, ZDHHC24, PRDX1, COASY, SGSM3, HMGN1, YWHAB, MSI1, PIP5KL1, ITGAM, PKDREJ, LMOD1, MPI, COX6B1, RSPH14, MAP1LC3A, RHEBL1, DEPDC7, CPLX3, PCDH7, TMEM106A, ZNF529, CHFR, PEX7, AQP10, TRAP1, GNL3, PRPSAP2, VAMP3, AOC3, ASB16, RMI1, MYO19, TVP23B, VRK2, MST1, BBS10, LIN7A, PJA2, KMT2B, PRKAB1, QNG1, SLC4A8, DDRGK1, AOC2, TMEM177, ZNF646, RNF138, NSMAF, FBXW10, AP2S1, TCP11L1, VAT1, CCDC6, METAP1D, STX1B, G6PC3, PAN3, SHISA4, SLC25A33, BCKDK, DNAJC27, GNL2, CZIB, OXCT1, GMCL1, YWHAZ, GLRA3, NBR1, CSK, GULP1, PPP4R3B, SLC5A11, BRSK2, SNX11, EPN3, DNAH17, GABRA2, CHCHD10, SH3BP1, CD46, CARNMT1, DDX56, AOPEP, TTC19, RBM12, H2AZ2, COG3, TRIP12, RNF40, SMARCC1, DHX8, SETD1A, HEMK1, MFSD6, LMBR1L, FAM114A2, GLT8D1, RIMS1, STX4, C1QL3, TRPM6, SCAP
Column: BRB3-15-e70625-s001.xlsx-Supplementary_Table7-Gene; BRB3-15-e70625-s001.xlsx-Supplementary_Table7-Ensembl

Genes (7): ITGAM, PYDC1, STX4, VAT1, TMEM106A, PRPSAP2, CD46
Column: BRB3-15-e70625-s001.xlsx-Supplementary_Table8a-Gene

Paper: PMC12152256 (part 4 of 4)
